Paper: PMC3426368
Source: Rummagene, which extracts columns of genes from supplementary tables. Genes are given as human symbols even where the study used another organism, and not in the table's order.

Column: v1.xml-Table_1-Human_SULT
Genes (9): SULT2A1, SULT1C3, SULT1E1, SULT1A3, SULT1C2, SULT2B1, SULT1A1, SULT1B1, SULT1A2
